Paper: PMC8215164
Gene lists read by software from the paper's tables and supplementary files (Rummagene). Names were converted to human gene symbols, whatever the organism studied; row order is not kept.

Column: fnagi-13-631587.nxml--Electrode_Position; Table_1.docx-0-Electrode_Position; Table_1.docx-1-Electrode_Position; Table_1.docx-3-Electrode_Position; Table_1.docx-4-Electrode_Position
Caption: entropy and the degree of cognitive impairment in the AD group. As shown in **Table 3**  Relationship between spectral entropy and MMSE/MoCA scoresF3F4T3T4C3C4O1O2
Genes (5): C3 C4A CD4 F3 SLC25A5
